Paper: PMC6097312
Gene lists read by software from the paper's tables and supplementary files (Rummagene). Names were converted to human gene symbols, whatever the organism studied; row order is not kept.

Column: 12864_2018_5003_MOESM1_ESM.xlsx-ln_σê2-Unnamed_1
Caption: Based on the GWAS results, 40, **1**  Complete list of the genes located within 1-Mb windows harboring SNPs with strong association by trait. Gene Ontology (GO) terms and pathways of each gene were obtained using Blast2GO and Reactome. (XLSX 99 kb)
Genes (18): ATP6V1B2, BBS10, CLASP1, GLI2, GLIPR1, HIF1A, KRR1, LPL, LZTS1, NAP1L1, NIFK, OSBPL8, PHLDA1, SLC18A1, SNAPC1, SYT16, TFCP2L1, TSN

Column: 12864_2018_5003_MOESM1_ESM.xlsx-dEBVv-Unnamed_1
Genes (72): ADIRF, AK7, AMIGO3, AMT, APEH, ARIH2, ATG2B, ATRIP, BDKRB1, BDKRB2, BMPR1A, BSN, BTG1, C3orf62, CCDC51, CCDC71, CDHR4, CELSR3, CIMIP7, COL7A1, DAG1, DALRD3, DPYD, EEA1, ESRRG, FAM25A, GLUD1, GMPPB, GSKIP, IHO1, IMPDH2, INKA1, IP6K1, IP6K2, KLHDC8B, LAMB2, LDB3, MMRN2, MST1, NCKIPSD, NDUFAF3, NICN1, OLFM3, OPN4, P4HTM, PAPOLA, PFKFB4, PLEKHG7, PLPPR4, PLPPR5, PRKAR2A, QRICH1, RHOA, RNF123, SHISA5, SLC25A20, SLC26A6, SNCG, SNX7, TCL1A, TCL1B, TCTA, TMEM89, TREX1, UBA7, UCN2, UQCRC1, USH2A, USP19, USP4, WAPL, WDR6

Column: 12864_2018_5003_MOESM1_ESM.xlsx-dEBVm_dEBVv-Unnamed_1
Genes (36): ANKRD60, APCDD1L, ATP6V1H, BPNT2, CHCHD7, CIMIP1, ESRRG, GNAS, LYN, LYPLA1, MOS, MRPL15, NPBWR1, NPEPL1, OLFM3, OPRK1, PENK, PLAG1, PLPPR4, PLPPR5, POLR2K, RAB22A, RB1CC1, RGS20, RP1, RPS20, SDR16C5, SNX7, SOX17, STX16, TCEA1, TGS1, TMEM68, USH2A, VAPB, XKR4

Column: 12864_2018_5003_MOESM1_ESM.xlsx-dEBVv_ln_σê2-Unnamed_1
Genes (45): AMIGO3, AMT, APEH, ARIH2, ATRIP, BSN, C3orf62, CCDC51, CCDC71, CDHR4, CELSR3, CIMIP7, COL7A1, DAG1, DALRD3, GMPPB, IHO1, IMPDH2, INKA1, IP6K1, IP6K2, KLHDC8B, LAMB2, MST1, NCKIPSD, NDUFAF3, NICN1, P4HTM, PFKFB4, PRKAR2A, QRICH1, RHOA, RNF123, SHISA5, SLC25A20, SLC26A6, TCTA, TMEM89, TREX1, UBA7, UCN2, UQCRC1, USP19, USP4, WDR6

Column: 12864_2018_5003_MOESM1_ESM.xlsx-dEBVv_r0_ln_σê2-Unnamed_1
Genes (10): ADGRB3, DMP1, DSPP, HSD17B11, JAKMIP1, MAN2B2, NUDT9, PPP2R2C, SPARCL1, WFS1
